Paper: PMC11970399
Source: Rummagene, which extracts columns of genes from supplementary tables. Genes are given as human symbols even where the study used another organism, and not in the table's order.

Column: mmc2.xlsx-Upregulated_DEGs_in_CAR_CD4-Unnamed_1
Genes (480): A2ML1 ABCA3 ABCA5 ACE ACP7 ACVR2A ADAMTS10 ADAMTS4 ADGRD1 ADHFE1 ADRA2B AGPAT4 AK1 AKAP9 ALS2CL AMIGO1 AMY2B ANK3 ANKRD12 ANKRD26 ANKRD42 ANO9 ANOS1 ANXA8 ANXA9 ARHGEF40 ARID4A ARMC12 ARSF ASIC1 ASIC3 ASPA ASTL ATAD3C ATF3 ATG9B ATM ATP1B2 ATP2B1 ATP8B1 ATP8B4 ATRX AVIL AXIN2 BAIAP3 BBS2 BCAS1 BCL2L2 BEND7 BMP7 BOD1L1 BTG2 C12orf56 C14orf132 C1orf162 C20orf203 C3orf52 C9orf72 CACNB2 CAMSAP2 CARMIL1 CCDC136 CCDC141 CCDC188 CCDC191 CCDC66 CCDC68 CCL22 CCNL1 CCR10 CCR8 CD177 CD200R1 CD300A CD69 CDC14A CDC42BPB CDRT4 CEP162 CEP290 CEP68 CEP83 CFP CHD7 CHGB CHRNB2 CITED4 CLHC1 CLIP3 CNKSR1 CNTNAP1 COL10A1 COL18A1 COX6B2 CPQ CREBRF CRIP2 CRLF2 CRYBG2 CRYBG3 CRYGS CSRNP1 CTAGE8 CUBN CXADR CXCL16 CXorf65 CYB561 CYP2S1 CYSLTR1 CYSLTR2 DAGLA DDX3Y DENND11 DENND5A DGKD DLC1 DLEC1 DMD DNAAF9 DNAJC12 DNAJC25-GNG10 DOCK5 DPEP2 DSEL DUSP1 DYDC1 DYNAP DYNLT4 DZIP3 EBLN2 EEIG1 EFEMP2 EGLN3 EGR1 ELAPOR2 EPHA4 ERMN ESRP2 FAM124B FAM13A FAM156A FAM209B FBXL16 FBXL2 FBXL8 FCGBP FCGRT FGF5 FHL1 FILIP1L FKBP5 FLACC1 FMN1 FNDC11 FOS FOSB FOXL2NB FXYD7 G0S2 GABBR1 GABRR2 GAD1 GCC2 GCNA GCNT4 GCOM1 GCSAM GDPD5 GNAI1 GNAO1 GNAQ GNRH1 GOLGA6L10 GOLGA6L22 GOLGA6L4 GOLGA7B GOLGA8A GOLGA8B GOLGA8N GOLGA8R GPCPD1 GPR146 GRAPL GRIN3B GRM2 GSAP GSTA4 H4C12 HAPLN3 HBEGF HCAR3 HOOK2 HRH1 HS6ST3 HSD11B1 HSF4 HSFX2 HSPA1A HSPA1B IDUA IGSF9B IL11RA IL17C IL17RE IL17REL IL22 IL23A IL3RA IL5RA IL7R IL9R INSYN1 IQCN IRS2 ITGAM IZUMO4 JAG2 JAK2 JCAD JUN KALRN KCNQ1 KIAA0408 KIF3A KIFC2 KLF4 KLF6 KLF8 KLRC1 KLRK1 LACC1 LARGE2 LEF1 LGI1 LILRB1 LOC100996709 LOC110384692 LOC112268384 LRRC63 LRRC70 LSR LTBP3 LZTS3 MAFF MALL MAMDC2 MAML2 MAP3K1 MEF2C MEGF6 MICAL2 MICAL3 MID2 MILR1 MKRN2OS MLANA MMP19 MPP7 MRNIP MTCL3 MTURN MUC1 MXRA8 MYLIP MYO15B N4BP3 NBPF1 NBPF15 NEK6 NELL2 NFKBIA NFKBIZ NIBAN3 NIPAL2 NKD1 NKTR NOL3 NPAP1 NPIPB15 NPIPB3 NPIPB5 NR4A1 NR4A2 NRBP2 NRIP3 NRN1 NTRK1 NTSR1 NUAK2 NUDT14 NYAP1 ODAD1 OR2A4 OR2A7 OSBPL10 P2RX1 P2RY2 PAK3 PATJ PAWR PDE6G PDLIM1 PDZD2 PDZD4 PER1 PGAM2 PGM2L1 PHLDA2 PHOSPHO2-KLHL23 PI16 PIK3R6 PLA2G4B PLAC8 PLCH2 PLEKHA1 PLEKHH2 PLEKHN1 PLK2 PMAIP1 PNPLA7 POLI POU6F1 PPFIBP1 PPM1H PPM1L PPM1N PPP1R15A PRRT2 PTCHD1 PTGDS PTGIR PTK6 PTP4A3 PZP RAB27B RAB44 RADX RAPH1 RBM14-RBM4 RBM44 RFX2 RGPD2 RGS11 RHD RHPN1 RILP RIMKLB RIMS2 RNF144A RNF207 RTKN2 SAMD5 SATB1 SCARF1 SCUBE3 SEMA4C SENP7 SERF1A SERINC4 SERPINA10 SESN3 SETDB2 SGK1 SGK3 SGTB SH3YL1 SHROOM1 SHTN1 SIRPB2 SLC12A8 SLC16A5 SLC22A23 SLC22A5 SLC2A4 SLC36A2 SLC7A14 SMIM14 SMIM3 SMKR1 SNAI1 SNED1 SOCS3 SORBS3 SORL1 SPDYE18 SPEF2 SPIN3 SPINT2 SPNS2 SPTB SPTBN5 ST20-MTHFS ST6GALNAC1 ST6GALNAC2 STEAP2 STX1A STX3 STYK1 SULT1A1 SUN1 SV2A SVIL TAF4B TAMALIN TBC1D3C TBC1D3H TBC1D3K TCEA3 TCF7 TCP11L2 TEX9 TFCP2L1 TGFB1I1 THADA TLDC2 TLE4 TMEM191B TMEM220 TMEM63A TMOD2 TNFAIP3 TNFRSF10D TNFSF12-TNFSF13 TNK1 TNS4 TPPP TRIM2 TRIM45 TRIM46 TRIP11 TRPM6 TSC22D3 TSHZ2 TSSK3 TTC21A TTC9 TTLL10 TTN TUB TWIST1 TXK TYW1B UNC13A USP45 USP46 USP53 USP9Y UST VIPR1 VSTM2L VWA7 WDPCP WDR27 WDR86 WNT10A WNT7A YPEL5 ZBTB10 ZBTB18 ZBTB20 ZBTB41 ZDHHC11 ZDHHC11B ZFP36 ZFYVE9 ZNF117 ZNF160 ZNF221 ZNF33B ZNF354B ZNF449 ZNF558 ZNF571 ZNF600 ZNF660-ZNF197 ZNF75D ZNF860 ZNF879 ZP3

Column: mmc3.xlsx-Downregulated_DEGs_in_CAR_CD4-Unnamed_1
Genes (205): ABCG2 ABHD17C ABI3 ACTN1 ADAM12 ADTRP AFAP1L2 AGTRAP AKAP5 ANK1 ARHGAP23 ARHGEF28 ARNT2 ASAP2 ASCL2 ATP10D ATP1A3 ATP9A BCL2 BCL7A BMERB1 C3AR1 CAV1 CBX2 CBX8 CCL1 CCL3 CCL3L1 CCL3L3 CCL4 CCL4L1 CCL4L2 CCR3 CD101 CD200 CD244 CD276 CD38 CD3D CD86 CDC25A CDCA5 CDCA7L CDK14 CEACAM1 CEBPA CEBPD CHI3L2 CHST2 CIBAR1 CIMAP1B CIMIP2B CISH CLNK COCH COL1A2 COL3A1 COL5A3 COLGALT2 CREB3L3 CRIM1 CSF2RB CTHRC1 CTSH CXCL13 CXCR6 CXXC5 DDIT4L DERL3 EGR2 EOMES EPB41L2 EPOP FABP5 FAIM2 FARP1 FCGR3A FEN1 FMC1-LUC7L2 FMOD FOXP3 GDF10 GEM GFI1 GFOD1 GINS2 GNGT2 GPAT3 GPR25 GPR27 GTF2H2C_2 GZMB GZMH H4C11 HAVCR2 HBA2 HBB HLF HMOX1 HTRA1 ICA1 IGSF3 IKZF3 IL10 IL17A IL21 ILDR1 IRF4 ITGA1 ITGA9 ITGB5 ITGB8 JAG1 KBTBD11 KCNK5 KCTD15 KIF24 KIF26A KLRB1 LAG3 LAPTM4B LMCD1 LRP3 MACROH2A2 MB MCM2 MCM5 MEST METRNL MRPL17 MSC MYCN MYO1E MZB1 NEDD8-MDP1 NETO2 NHS NKG7 NPAS3 NUAK1 P2RY11 PDCD1 PDK4 PHGDH PHLDB2 PLS3 PLXND1 POU3F1 PPARG PROK2 PRRX2 PRSS23 PTGER2 PTGFRN PTGIS PXDC1 RAB31 RASD2 RASGEF1B RGS4 RGS6 RNF157 ROR2 RORC RPS10-NUDT3 RTP5 S1PR5 SCARB1 SEMA3D SEMA3G SEMA4A SEMA7A SERPINE2 SH2D1B SHC4 SLAMF7 SLC1A4 SLC2A8 SLC43A3 SMIM11 SMOX SOCS2 SPATA31C1 SPON2 SSBP3 ST6GALNAC3 ST7 TBC1D3 TEDC2 TIGIT TK1 TKTL1 TMEM63C TNFRSF8 TNFRSF9 TNS3 TP73 TSPAN13 TTYH3 TVP23C-CDRT4 URGCP-MRPS24 WSCD2 XCL1 ZBED2 ZFP37

Column: mmc4.xlsx-Upregulated_DEGs-Unnamed_1
Genes (802): A1BG ABCA3 ABCB11 ABCC6 ABI3 ACAP1 ACOX2 ACSM2A ACSM2B ACSM5 ACSS1 ACSS2 ACY1 ADA ADA2 ADAM19 ADAM8 ADAMTSL4 ADGRE5 ADGRG5 ADH4 AGBL2 AGMO AGPAT4 AGR2 AGXT AGXT2 AIM2 ALAS2 ALDH8A1 ALOX5AP ALPK2 ANGPTL6 ANGPTL8 ANKHD1-EIF4EBP3 ANXA1 AOAH APBA2 APBB1IP APOA1 APOA5 APOBEC3B APOBEC3C APOBEC3F APOBEC3H APOC2 APOC3 APOD APOH APOL1 APOL3 ARAP2 ARHGAP15 ARHGAP27 ARHGAP30 ARHGAP4 ARHGAP9 ARHGDIB ARHGEF6 ARHGEF9 ARL4C ARL6IP5 ARRDC2 ASGR1 ASTL ATP10A ATP2A3 ATP7A ATP8A1 AUTS2 B3GAT1 B3GNT3 B3GNT5 BANK1 BCL11B BCL2 BCL2A1 BDH1 BICDL1 BIN2 BIRC3 BORCS5 BPHL BRWD3 BST2 C11orf21 C16orf54 C1orf115 C4A C4B C4BPA C4BPB C6 C8B C8G C8orf44-SGK3 C9orf72 CAMK4 CARD11 CASS4 CASTOR1 CCL3L1 CCL4 CCL5 CCR4 CCR5 CCR6 CD109 CD14 CD177 CD2 CD200R1 CD226 CD247 CD27 CD274 CD28 CD300A CD37 CD38 CD3E CD3G CD4 CD40LG CD44 CD48 CD5 CD52 CD53 CD55 CD6 CD68 CD69 CD74 CD8A CD8B CD96 CDA CDC42EP3 CDC42SE2 CDH1 CDH19 CDHR5 CDKN1A CEACAM21 CEP15 CFD CFHR1 CFHR2 CFHR5 CGAS CIDEB CLEC2B CLIC3 CMPK2 CNNM1 CNOT6L COBLL1 CORO1A COTL1 CPE CPLX2 CPN2 CPS1 CRACR2A CRISP3 CRTAM CRYBG1 CSF2 CSF3R CST7 CTAGE15 CTLA4 CTSE CXCL16 CXCR3 CXCR4 CYB5A CYFIP2 CYLD CYP19A1 CYP27A1 CYP3A7 CYP3A7-CYP3A51P CYP4A11 CYP4F12 CYP4F2 CYSLTR1 CYTH1 CYTH4 CYTIP DAPP1 DDAH1 DDX3Y DEF6 DENND1C DENND2D DENND3 DGKA DHRS2 DIAPH2 DIO1 DNAH1 DNAJA4 DNAJC25-GNG10 DOCK10 DOCK2 DOCK9 DOK2 DPF3 DPP4 DQX1 DUSP2 DYNLT3 DYRK4 ECI2 ECM2 EDNRB EEIG2 EFNB1 EGFLAM EGR2 EMB EMC10 ENG ENHO ENPP3 ENPP7 EOMES EPHA1 EPHA4 EPHB6 ERAP2 ETHE1 ETS1 ETV7 EVI2A EVI2B EVL F11 F12 F13B F2R FAM171A1 FAR1 FAR2 FAS FASLG FAXC FBXO2 FBXO41 FBXO43 FCER1G FCMR FCRL6 FETUB FGG FGL1 FLI1 FMNL1 FMO1 FOLH1 FOSL2 FOXJ2 FOXN4 FRMD4B FUT8 FXYD1 FXYD5 FYB1 G0S2 GAB3 GABPB2 GATD3 GBP5 GC GDA GFOD1 GGACT GGTLC2 GIMAP1 GIMAP1-GIMAP5 GIMAP2 GIMAP6 GIPC2 GJB1 GLB1L2 GLIPR1 GLIPR2 GLRX GLT1D1 GLTPD2 GLYATL1 GMDS GMFG GNA15 GNAO1 GNG2 GOLGA7B GOLGA8O GOLGA8T GOT1 GPAT2 GPC5 GPR132 GPR15 GPR160 GPR171 GPR174 GPR18 GPR183 GPR35 GPR65 GPRIN3 GPSM3 GRAP2 GRB7 GSTA1 GUCY1A1 GUCY2C GYPC GZMA GZMH GZMK GZMM H2AC20 HACD4 HAMP HAPLN3 HBA2 HBB HBE1 HCLS1 HCST HDC HECA HGFAC HIVEP3 HJV HKDC1 HLA-B HLA-DMA HLA-DMB HLA-DPA1 HLA-DPB1 HLA-DQA1 HLA-DQB1 HLA-DRA HLA-DRB1 HLA-DRB4 HLA-DRB5 HLA-F HLF HOXB2 HOXB3 HOXD1 HP HPGD HPR HPX ICOS ICOSLG IFI16 IFITM1 IFITM2 IFNG IFT27 IGSF1 IKZF1 IL10 IL16 IL17RE IL18 IL18R1 IL18RAP IL1RN IL21R IL22RA1 IL2RB IL2RG IL7R INPP4B INPP5D INSL3 IRAG1 IRAK3 IRF4 ITGA4 ITGAL ITGAM ITGB2 ITGB7 ITIH1 ITIH3 ITIH4 ITK ITM2A ITPKB ITPR2 ITPR3 ITPRIP ITPRIPL1 JAG2 JAK3 JAKMIP1 KAT2B KCNA3 KCNA6 KCNAB2 KCNK6 KCNN4 KDM5D KIAA0040 KIF21B KIF5A KLHL6 KLRB1 KLRC1 KLRG1 KLRK1 KNG1 LAPTM5 LBP LCK LCN12 LCP1 LCP2 LDHB LDHD LEF1 LGALS3 LIME1 LIMS2 LITAF LOC102724652 LOC107987545 LPAR2 LPAR3 LPXN LRP2 LRRC37A LRRCC1 LRRN3 LSP1 LTB LY6E LY75 LY9 LYPD3 LYSMD2 LYST LYVE1 LZTS1 M1AP MAB21L4 MAGEA9B MAGEB1 MAMLD1 MAP4K1 MARVELD3 MASP2 MAT1A MATK MBP MCOLN2 MCTP1 MCTP2 MEGF6 MEI1 MGLL MICA MICB MID2 MLC1 MLKL MLLT11 MLXIPL MMP25 MMP9 MOGAT3 MRGPRF MS4A3 MSN MSRA MT1G MTARC1 MTARC2 MTMR7 MX2 MXRA8 MYEF2 MYH4 MYO15B MYO1F MYO1G NAP1L5 NAV3 NBL1 NBPF19 NCKAP1L NCR3 NEDD9 NEGR1 NELL2 NFATC1 NIBAN1 NIN NKG7 NLRP2 NLRP6 NNMT NOD2 NPIPA3 NPPB NPTX2 NR1H4 NR1I2 NR4A2 NUPR1 OCIAD2 ORM1 ORM2 P2RX5 P2RY10 P2RY8 PALM2AKAP2 PALMD PAQR8 PARVB PARVG PASK PBX4 PCDH11Y PCLO PCSK1N PDE4A PDE4B PDK2 PECAM1 PECR PEDS1-UBE2V1 PER1 PGBD3 PGGHG PGLYRP2 PHYHD1 PIK3CG PIK3IP1 PIK3R6 PIPOX PJA1 PKLR PLAC8 PLAUR PLCB2 PLCH2 PLCL2 PLCXD2 PLEK PLEKHN1 PLIN1 PLP2 PNCK PPM1M PPP1R16B PPP1R1A PPP1R1C PRAP1 PRDM8 PREX1 PRKCB PRKCH PRKCZ PRKX PRNP PRODH2 PRPS2 PRSS3 PRXL2B PSD4 PSTPIP1 PSTPIP2 PTGER4 PTPN13 PTPN22 PTPN7 PTPRC PTPRE PTPRN2 PTPRU PYHIN1 RAB44 RAC2 RAP1GAP2 RAPGEF6 RASAL3 RASGRF1 RASGRP1 RASGRP2 RASSF2 REL RGCC RGMA RGPD1 RGPD8 RGS1 RGS9 RHBG RHOH RILPL2 RIPK3 RIPK4 RIPOR2 RNASET2 RNF213 RORA RORC RPS4Y1 RTL6 RTN4RL2 RTP5 RUMY4 RUNX3 RYR1 S100A14 S100A9 S1PR1 SAA2-SAA4 SAA4 SAMD3 SAMD9 SAMD9L SAMSN1 SASH3 SATB1 SCCPDH SCML1 SCML4 SELPLG SEMA4D SEPTIN1 SEPTIN6 SERGEF SERPINA11 SERPINA3 SERPINA7 SERPINB9 SERPINC1 SETDB2-PHF11 SFMBT2 SH2D1A SH2D2A SH2D3A SH3BGRL SHROOM2 SIDT1 SIRPG SIT1 SKAP1 SLAMF6 SLAMF7 SLC13A5 SLC15A1 SLC22A7 SLC25A12 SLC28A2 SLC2A2 SLC2A3 SLC2A9 SLC39A4 SLC43A3 SLC46A3 SLC4A10 SLC51A SLC51B SLC7A10 SLCO1B1 SLCO1B3 SLCO4C1 SLFN11 SLFN12L SLFN5 SLPI SMARCA2 SMPDL3B SNAI3 SNPH SNRPN SNURF SOCS3 SP140 SPN SPOCK2 SRGN STAMBPL1 STAP1 STEAP2 STIMATE-MUSTN1 STING1 STK17B SUN3 SUSD2 SYN3 SYNJ2BP-COX16 SYT17 SYTL1 SYTL3 TAF4B TAGAP TARP TBC1D10C TBC1D3 TBC1D3I TBX10 TBX21 TC2N TCF7 TESC TESPA1 TFEB THEMIS TIAM1 TJP3 TMC8 TMEM154 TMEM200A TMEM273 TMEM38A TMEM45B TMEM71 TMEM82 TMEM88 TMOD2 TMPRSS6 TMSB4X TMT1A TNFAIP8 TNFRSF14 TNFRSF1B TNFRSF25 TNFRSF9 TNFSF10 TNFSF12 TNFSF14 TNFSF8 TNIP3 TOX TOX2 TP53AIP1 TPTEP2-CSNK1E TRAF1 TRAF3IP3 TRAT1 TRERF1 TRIB2 TRIM22 TRIM29 TRIM39-RPP21 TRPM2 TRPM4 TRPS1 TRPV2 TSNARE1 TSPAN2 TSPAN32 TSPYL5 TTC39B TTC9 TVP23C-CDRT4 TYMP UBASH3A UBASH3B UGT1A6 UGT2A3 UGT2B10 UGT2B7 ULBP2 URGCP-MRPS24 UROC1 USP9Y UTS2 UTY VAV1 VAV3 VDR WAS WIPF1 WNT5A XCL1 XCL2 XYLT1 ZC3H12D ZFHX4 ZFP36 ZFY ZFYVE28 ZNF331 ZNF518B ZNF660-ZNF197 ZNF683 ZNF831 ZXDA

Column: mmc5.xlsx-Downregulated_DEGs-Unnamed_1
Genes (353): ABHD14A-ACY1 ADAM23 ADAMTS12 ADM5 AGTR1 ALDH1L2 AMHR2 AMOTL1 AMOTL2 ANGPTL4 ANKRD13B ANO4 ARFGEF3 ARHGAP32 ARHGAP39 ARHGEF26 ARL6 ARMCX1 ASB3 ASNS B3GALT1 B3GALT2 BBS1 BCAR1 BCL7A BEND3 BIRC7 BMP10 BMP2 BMP4 C3orf80 C6orf141 CADM4 CADPS CAMSAP3 CAND2 CASKIN1 CAVIN4 CBX2 CCDC120 CCDC141 CCNJL CDC42EP2 CDH6 CDK20 CDON CDR2L CDRT4 CDX2 CEBPD CELSR1 CEMP1 CERS1 CES1 CFAP119 CFAP96 CGA CHRNE CHST3 CLCF1 CLIP2 COL27A1 COL2A1 COMMD3-BMI1 CORO7-PAM16 CRB2 CREB3L1 CRISPLD1 CRYBB2 CRYBG3 CSAG1 CSMD1 CSRP2 CTTNBP2 CTXN1 CX3CL1 CXCL1 CXCL11 CXCL3 CXCL5 CYP21A2 DACH1 DAGLA DBN1 DCHS1 DEFB1 DENND2A DKK1 DKK3 DLK1 DNM1 DOCK6 DPYSL3 DPYSL5 DUOXA2 DYSF DZIP1L EDIL3 EDN1 EFNB2 EGF EPHA2 F2RL1 F2RL2 F3 FAM13C FAM171A2 FAM174B FKBP10 FOSL1 FOXE3 FOXJ1 FSCN1 FZD4 FZD7 GALNT5 GALNT7 GAREM1 GATA6 GDF1 GIMAP5 GOLGA6L19 GPR161 GPSM1 GPX2 GRIA3 GXYLT2 HCN4 HERC5 HES4 HS3ST3A1 HS6ST2 HSD17B8 HSPA12A HSPB8 HSPG2 HTRA3 HYDIN IFIT1 IFIT2 IFT70A IFT81 IGDCC3 IGDCC4 IGFBP2 IGFBP5 IL11 IL15RA IL6 IQCH IQCJ-SCHIP1 IQCK IRS1 ISL2 ITGB8 JADE3 JAG1 JAKMIP2 JCAD KCTD15 KIF5C KIF7 KIR2DL4 KRT19 LAMP5 LARP6 LCN10 LCN15 LDLRAD2 LHFPL3 LIF LIMCH1 LINGO1 LOC102724594 LOC107984156 LOC107987423 LOXL2 LRIG3 LRP1B LRRC24 LRRN1 LTBP1 LYPD6B MAB21L2 MAFK MAGED2 MAGI2 MAP1A MAP1B MDP1 MECOM MEX3A MFAP2 MIB2 MMP16 MNX1 MPP3 MSANTD3-TMEFF1 MSI1 MTCL2 MUC12 MUC13 MYC NACAD NCKAP5L NEBL NECTIN1 NEK3 NES NEURL1 NEURL1B NPAS1 NPIPA8 NR2F1 NRCAM NTN1 NUAK1 NUMBL NXPH2 OBSL1 OLFM2 P3H2 P3H3 PALLD PANX2 PCDH17 PCDHB13 PCDHB2 PCSK2 PCSK5 PDE5A PDX1 PDZRN3 PELI3 PKDCC PLA1A PLAAT5 PLCH1 PLEKHH2 PLSCR4 PLXNA1 PLXND1 PODXL2 POPDC3 PPFIA4 PRELID2 PRKAR2B PRKD1 PRTG PTGES3L-AARSD1 PTGR1 PTPRG PTPRR PURG QRICH2 RAB31 RAB6B RASEF RASSF9 REEP2 RGS3 RHOBTB1 RND1 RNF144B RNF183 RTN1 RTN4RL1 RUBCNL SACK1H SCARF2 SCGN SCHIP1 SDC3 SEMA3F SEMA6D SEPTIN5 SERPINI1 SEZ6L2 SH3BP4 SH3PXD2B SLC18B1 SLC44A5 SLC4A11 SLC4A4 SLC6A9 SMARCD3 SMIM32 SNAPC4 SNCAIP SOBP SOX4 SPINK4 SPMIP11 SPP1 SPTBN2 SPTSSB SPX SRSF12 SSUH2 STC2 STON1 STON2 SUPT20HL1 SVIL SYDE1 SYT2 TBC1D3L TBX1 TBX2 TCEAL3 TCIM TDRP TERB2 TFF3 TGFB2 TLR4 TM4SF1 TMED7-TICAM2 TMEFF1 TMEM132A TMEM45A TNFAIP2 TNFRSF19 TNFRSF21 TRPC6 TSPAN12 TTC39A TUBB3 TUBB6 TUSC3 UCHL1 UTS2B WASF1 WASF3 WNK2 ZBED3 ZBTB47 ZFP37 ZIC2 ZNF205 ZNF219 ZNF35 ZNF358 ZNF425 ZNF439 ZNF618 ZNF627 ZNF703 ZNF823 ZNF853 ZNF883 ZP3 ZSCAN18
